Paper: PMC8117637
Source: Rummagene, which extracts columns of genes from supplementary tables. Genes are given as human symbols even where the study used another organism, and not in the table's order.

Column: 12989_2021_411_MOESM1_ESM.docx-1-Gene_name
Caption: firstly screened using Alamar Blue assay, and the results based on cell viabilities (Fig. S**1**)  Additional file 1: Figure S1. The effect of QFF-PM2.5 exposure on cell viabilities of megakaryocytes. Figure S2. Growth curves of megakaryocytes upon QFF-PM2.5 exposure. Figure S3. The morphological alteration of megakaryocytes upon TPO treatment. Figure S4. The morphological alteration of megakaryocytes upon QFF-PM2.5 treatment. Figure S5. Giemsa staining assay for TPO-induced morphological alteration in megakaryocytes. Figure S6. The contents of DNA in megakaryocytes upon QFF-PM2.5 treatment. Figure S7. The levels of CD33 and CD41a in megakaryocytes are stimulated by TPO. Figure S8. Volcano plot for the distribution of differentially expressed proteins. Figure S9. The crosstalk of critical differentially-expressed proteins involved pathways using protein-protein interaction network (PPI). Figure S10. The effects of QFF-PM2.5 exposure on the protein expressions of mitochondrial respiratory chain complex I-V in megakaryocytes. Figure S11. The antagonistic effect of rotenone on QFF-PM2.5 influenced mitochondrial oxidative phosphorylation in megakaryocytes. Figure S12. QFF-PM2.5 induced mitochondrial ROS generation. Figure S13. Characterization of airborne fine particles. Figure S14. Growth curves of megakaryocytes in different PM exposure groups. Figure S15. The effects of different PM samples on thrombopoiesis from megakaryocytes. Figure S16. The effects of different PMs on DNA ploidy in megakaryocytes. Figure S17. The effect of QFF-PM1 treatment on expressions of CD33 and CD41a in megakaryocytes. Figure S18. The illustration of thrombopoiesis upon PM exposure and the underlying mechanism. Table S1. The numbers of differentially expressed proteins in megakaryocytes (p value < 0.05 and |log2 ratio| ≥ 1). Table S2. The differentially expressed proteins correlated with megakaryocyte differentiation. Table S3. Statistical analysis of the influencing factors for PM-induced thrombopoiesis. Table S4. The influence of PM sampling filter type on thrombopoiesis. Table S5. The influence of PM size on thrombopoiesis. Table S6. Statistical analysis for the effect of PM size on PM-promoted megakaryocytic maturation. Table S7. Pair primer sequences for quantitative polymerase chain reaction (qPCR) analysis
Genes (84): HDAC2, PLCG2, ATP5ME, RPS16, AHCY, RPL8, RPS11, LMNB2, PTGS1, DNMT3B, AK4, RBMX, EIF2S3, NCKAP1L, NDUFA2, RANBP2, PGD, SRM, ITGB1, CWC15, NOP10, PAFAH1B1, STAT1, STRAP, TPR, RPS12, RPL35A, EIF2B1, RPL7, SAP18, PRPF8, BTK, POLA1, THOC3, UQCRFS1, ALDH18A1, RPL10A, PRPF38B, NUP214, CAD, RPL23A, SDHB, CLTC, CBR1, SMC1A, AGPS, NUP85, AIFM1, UQCRC2, ACTG1, RPS18, NDUFA8, LMNB1, ESAM, PIP4K2A, XPO1, PFN1, RPS13, PGM2, YWHAQ, VDAC3, RPS25, PTPRC, MAN1A2, PRKAA1, BMS1, PFKP, NAPRT, TACC3, SNW1, U2SURP, RPL7A, RPS3, GNAI2, DUT, EIF3D, HNRNPM, FERMT3, ECHS1, COX6B1, PRPF6, GSN, TCOF1, PTPN11

Column: 12989_2021_411_MOESM1_ESM.docx-6-Gene
Genes (7): COX6B1, SDHB, GAPDH, NDUFA2, UQCRFS1, UQCRC2, NDUFA8
